Gene lists read by software from the paper's tables and supplementary files (Rummagene). Names were converted to human gene symbols, whatever the organism studied; row order is not kept.

Genes (536): C5orf22 SNTG2 CC2D2A UBR4 ATP12A MPEG1 FLII MYH11 RPL3L NPHP3 GBE1 CLTCL1 KRT19 OCA2 ADAMTS14 TTLL4 PTPN21 PLEKHG1 ABCD4 WFS1 ALOX15B CYP1A2 DENND2C CELA1 ADAMTS7 MMEL1 GLIS3 DAB2IP MYH9 SCN9A GREB1 DNAH7 OR1S1 ESYT2 DOCK8 PCK2 DNAH8 ECM1 ALPK1 SPEF2 TEKT4 SCN10A PUS7L NUB1 CSMD1 CAPZA3 ALDH8A1 ZSWIM6 DMXL2 SENP6 MYO5B TJP1 NOTCH1 MYO1C SPTAN1 ACO2 CNTN6 CEP290 SPATA20 PCMTD1 C1orf159 NCAPD3 SLC7A2 LRGUK DDX11 MYO7B HHAT SLC2A7 NHSL1 FLNC SH3PXD2A MC2R MARF1 SPTB MYOM2 FREM2 CAD GARIN1A CACNB2 MYO18A COG1 ITGB4 SDK1 NADSYN1 DNAJC13 RAB11FIP1 NCEH1 MIS18BP1 ACACB SLC5A3 MATN2 ATP2C2 GANC AMPD3 FRG1 MACF1 TMEM181 DCAF4 DIAPH3 MET ITGA7 PDHA2 PREX2 DNAH10 KDM1B ALDH5A1 AGL CFTR KDM5A THADA SLC26A4 TEP1 HMCN1 VWDE DYSF CCDC152 TTC21B CSMD2 VNN2 CUBN PLXNA2 VWA8 KMT2C SCRN2 KANK1 CEL TMEM175 CGN DNASE1 RUBCN ATAD3C ARHGAP21 RPS6KB2 BRAT1 ODAD2 MAST2 INSRR SNX25 JMJD8 SREBF1 MYO5C UTP20 EFCAB7 PRODH HSD17B14 LIPI CLASP2 IL17RD DHX38 COL12A1 ZC3H13 TENM4 KRT84 BMPER ANK3 CFAP77 RYR2 DBR1 DAGLB VAV2 ITGB6 PAPPA RPAP1 UGGT2 DNAH1 TUBB1 WRN MYBPH HADH PRRC2A TG NUP188 MINDY4 UNC45B IGF2R WASHC4 PPARGC1B NUMA1 LRP4 POLG SON AREL1 VSIR USH2A MMP9 DCC KALRN SDCBP2 LRRK2 PTPRZ1 DNAH3 DLGAP2 SH3TC2 AGBL3 DNAH5 HAL NID2 PRRC2C NOL6 PTPRN2 BCLAF1 FAT1 CP PCDH12 TMTC3 PDCD6IP ABCB4 CCDC80 MPDZ TRIP11 MASP2 FARP1 UNC13B DPP10 ANKRD2 ST6GAL2 ITIH3 NBAS NOTCH4 IGDCC4 ANK2 POLE SYNJ2 DDX4 ABCA3 TBC1D9B PSMB11 COL14A1 PITRM1 ATP10B ZNF318 FAM8A1 BCO2 ATOSA MYADML2 RGS12 ATP1A4 PADI3 UTRN PPP2R3A SLC36A2 XDH PLK4 STXBP5 ASPM AVIL TNS3 LAMB4 RIOX2 LRRK1 CPS1 DUOX2 TBC1D2 HKDC1 SLC12A3 PDPR TLN2 PRUNE1 RELN NCOR2 PRUNE2 COL6A3 ZNF653 MMS19 LOXHD1 EHBP1 TYK2 WASHC2C FRMD4B KLC3 WDFY2 PRSS12 AMY2B OMA1 RYR3 PNPLA7 TCIRG1 EBNA1BP2 SEMA5B ATP4A DOP1B ABCC1 ULK4 ZFHX3 PKHD1L1 P2RX5 NHERF2 IQCK NID1 NAV2 TAF1L IGSF10 ADGRV1 LGR5 TLE2 ATP8A2 FN1 PIK3C2G CSGALNACT1 ITPR3 CHRND NOD2 CCDC90B ACSM3 RGS11 ALDOB TNC PATJ FAT2 LSG1 MAP4K5 IFIH1 ZNF142 HECW1 PYGL OBSCN ATM SI ABCB6 PMM2 COL9A1 MRPL51 DSG1 ATXN2 SEMA3D PITPNM1 RALGAPA1 EPX ACSF3 HEATR5A MVB12A NNT UTP11 ZZEF1 TSR1 RTTN OPRM1 NUP155 SMC2 RBMXL1 UBXN11 CNGB1 DOCK5 SNX21 RIPOR3 LRIG1 KIF7 TMC6 TRPM1 KRT75 USP6 DXO GANAB KRT82 ABCC12 DNAH11 TPR VPS13B CPNE3 PODN MYO1A KRT33B TTC21A MPP7 AIFM3 ABCC2 PCTP TECPR2 POSTN CD109 SEMA3C POMGNT1 LAMA1 PIK3C2B ITIH2 VWF CEP350 RRP9 ACE STXBP2 ABCA13 WDR41 RIGI MYO1E TSC2 OR10X1 LAMA2 EXOG SYNE1 XRCC1 PRDX3 MOK ADAMTSL5 DHTKD1 PRIMPOL DDX19B SUOX GCNT1 PCDHB1 SLC26A11 RAPGEF3 PIGO PDCD11 CYP3A4 TRIM63 ALPG MYO7A CNOT12 CPA3 ANKRD55 COL6A6 CSPG4 CFAP100 EPHA8 FBP2 FYB2 TMF1 COL16A1 CFAP206 KIF15 SMYD1 MDN1 INPPL1 CLSTN3 BIN2 BSN KIAA2013 SLC10A2 SELENOO TOP3A PTPN13 VPS41 HBP1 CABIN1 TMEM41A CFAP61 CAPN12 ODAD3 MRPS30 FKBP9 RIMOC1 DNAH9 NRP2 SLC1A7 MINDY1 FYCO1 MTHFD1L CBR4 NRAP TJP3 CADPS2 SLC22A1 IQGAP2 MBD4 IFRD2 PDE11A TGFB2 PFAS MMP20 ELP1 LRBA TESMIN SEC31B HOOK2 CDC27 DBH ERN2 GPR142 FRAS1 ATP8B4 NRDE2 OGDHL BICC1 SPOCK2 USP20 PKD1 LAMA5 LRP1 MYO18B LRP2 OTOF DOCK6 SIDT1 SNAPC3 C7 HERC2 OSGIN1 PIEZO1 MYG1 NUP153 FAM131C LRP1B CLEC16A SZT2 LAMC2 FANCI NMRK1 TENM2 TRPM3 NEB G6PC2 CFAP97 CDH23 SACS SLC30A5 COL6A2 RRP7A EPHB2 AGA TNIK ERCC4 ANK1 RIN2 URB2 CCDC191 DOCK4 CAPN9 FLNB NMBR TIAM1 CYP1A1 UTP4 TRIML1 TEKT5 GALR2 PMS2 SCN2A ABCA4 FCHO1 NOM1 CAPN13 FRYL SCN3A ZC2HC1A DNAJC10 CPXM1
Column: MDS-33-1591-s013.xlsx-Table_S13_PPMI_SGA_damaging_Bur-Table_S13_-_PPMI_damaging_variants_Burden_gene_test; MDS-33-1591-s014.xlsx-Table_S14_PPMI_SGA_damaging_SKA-Table_S14_-_PPMI_damaging_variants_SKAT_gene_test
Caption: Table S13. PPMI_SGA_damaging_Burden  Click here for additional data file

Genes (1807): NCKIPSD HORMAD2 MUSK AHI1 ZNF215 ATF6 ATM FASN IL18RAP CEMIP NAA16 DRC4 THSD7A UNC5B ZFAT MAP9 SIPA1L3 ERICH5 NFAT5 ADGB MMP19 FANK1 HACD4 AKAP12 SH3TC1 BPIFB4 SLC44A2 TNRC18 NOTCH2 DENND4A SH3BP2 GPAA1 FCSK ANKRD11 LAMB2 CCDC80 LRP1 SEMA4D TP53BP1 ARAP1 ICAM1 GLI3 MAST4 EHBP1 TJP3 GRHL3 KRT12 QRSL1 TANC1 ANPEP ITIH4 ALOX15 ZNF841 MKI67 IMPG2 ALDH4A1 COLEC12 ROBO3 COL24A1 NCAPG2 KRT71 PIWIL2 SETD5 VAC14 SRCAP SLITRK3 TNRC6A MGAM MCM2 CUX1 SEMA3D HELZ KIAA0753 MYO1A ESPL1 ADGRB2 RFC1 ELMO1 LRIG2 ABCC3 DNMBP CX3CR1 SLC7A8 SHF SLC18B1 ITPR2 CELSR2 CNGB1 GHRHR PHC3 CLASP2 TNS2 NEB DIDO1 TSR1 DDX52 FSIP2 WRN DOP1B VWA8 RRH ERCC8 TTLL4 KIF15 TRAPPC8 CDSN AMOTL2 HSD17B14 DCST2 NBEAL1 FCAMR CHTF18 DCHS2 GLB1L3 PRCP PTPDC1 ARRDC1 NUP205 IQGAP3 PDGFRL WDR36 NOTCH3 NAT8 B4GALNT3 VAV2 IL27RA TRPM3 ZC3H11D PLCL1 PDZD2 PABPC1L EGFLAM TP53BP2 SLC6A15 ACSF3 TDRKH HIVEP2 PELI2 NFX1 CCDC171 OGG1 FMO5 HEATR1 COL6A3 SDK1 PHLPP2 LMOD3 C6orf132 NUP210 KIF13A TBC1D5 DTNB GSE1 ULK4 EP300 LOXHD1 ARHGEF18 IQCE IGF2R MASP2 NPAT ZGRF1 SMAD9 MTRR DPYD HK2 MED13L SHANK1 SLC46A2 CPNE1 PKDCC P2RX5 CSMD2 SEZ6 MAN2B2 SDK2 PKDREJ THOC5 SLC26A7 CDH13 PPP1R3A DNAH17 VPS8 MED13 SH3PXD2A ATP8B3 COL6A5 AGL TGFBR3 RTTN CEP43 RBM33 CMTR1 HCRTR2 MUC12 TCOF1 CPA3 MUC4 EEPD1 TRPM1 SMG6 RTEL1 CATSPERD SAG PKHD1 COL7A1 LLGL2 CACNA1A ARHGEF40 APBB3 MYH3 CAMTA2 FSTL5 PADI3 ZNF217 RECQL4 FAM186B OPRL1 DSC2 RALGAPA2 STK31 TBC1D31 OR10AG1 PTPRS TBC1D32 QSER1 CASS4 UBAP2 ROR2 ODAD3 PCDH15 RSPH1 BPIFC MFHAS1 FN3K EPOR CPAMD8 SLC47A1 CDH3 C10orf90 SEC16B TJAP1 DOCK8 MCM3AP ZNF354C DRC7 MYO7A IBTK OTOP2 SLC27A3 DSG2 FAM194C ZNF234 PCNX1 MAML3 MYO9B DNAH3 ARAP2 ACRBP OR5P3 ABCA5 ATP7B SH3TC2 MTO1 GPR39 GASK1A PRKAG3 ZNF596 UTRN CDCA2 FAM184B SPINT1 RGS3 SPNS3 C8A ADAM30 ARHGEF10 FSTL4 NTMT2 IGDCC4 SNX19 SCN4A SP140 CRYBG3 ELP1 PARD3 KIAA1549L PDIA2 CD109 LGR5 TATDN2 QSOX2 TTLL5 CIT PASK QRICH2 TGS1 TAPBPL NKTR LIPE NEURL4 SAMD9L MEAK7 NMUR2 ZNF662 PEX5 ZFHX4 DNAJC17 WDR49 SLX4 ANK1 ZYX CDHR1 EEA1 PATL2 FCHO1 MAP3K4 LPA TSC2 MYO3A MDN1 ATP4B LRP5 UACA SLC15A5 ADAMTS14 CES3 PATJ NSUN2 PTPN14 NLRP13 LAMC1 CREBBP NHLRC3 UNC5C MIS18BP1 DNA2 NEK3 VPS13B XAB2 KCNU1 CYP4V2 GRIP1 PIDD1 AHSG REV1 SSC4D MIA2 PIK3C2G ANKRD26 C6 SPTBN1 DNAH1 MOB3A WDHD1 DLEC1 GSN FREM3 PARM1 ANKRD6 WFS1 ABCA9 TRERF1 SLC22A25 TAF15 CAPN9 PLXNB1 ZDHHC6 MUC6 ANO1 FBXW9 AK9 PRDM2 PKD1L2 DBN1 CUL2 PREX2 TMEM131L CHD6 RDH16 SLC25A38 LBP POLE SRRM5 IFI35 PGAP6 TCERG1L ASXL3 DAG1 MAML2 SCN5A BRWD1 SLC26A4 OR51Q1 EXO1 IFIH1 SNAPC1 BLTP2 AGXT NUP214 STAB1 BLK ATN1 UGGT2 ERN1 EPS8 ANXA7 FLNB NDST4 ACACB UNC13A CNTN2 TTC28 ADAMTS12 FBP2 SAMD9 AZIN2 PPP2R3A PER3 PTH2R PES1 ZNF721 MBTPS1 KCNK5 FBN2 NRXN2 C5orf22 ATAD5 NGEF DOCK5 PAH NCOA4 MYO18A ALMS1 SETBP1 CNTLN ANKRD24 PDE4DIP NEDD4 MAP7 AHNAK2 IFT122 TRANK1 UNC80 NOD2 LRWD1 NUMA1 RNF213 ALPK1 LMTK2 PFAS IGFN1 BCLAF1 GOLM1 SPDL1 SH3RF3 ADCY9 CRB1 PLXNA2 OSBP2 TBC1D4 BAZ1B ALOX15B COL1A2 STK10 PIEZO2 MSH6 POP1 GALNT16 SLC16A7 DCC SYNRG BMP2K AKNA GABRR2 AK7 OR52B2 TMTC1 ZC3H7A CCDC82 VWA5B1 ADAMTS3 MLLT10 MYO7B CCDC73 KIAA0586 LTF HKDC1 UVSSA ORC1 CATSPERG NUP133 OPN3 PWP2 OTOGL RRP36 RGS22 HDHD3 HPS5 GBE1 CACNA1S TRPV4 CYP11A1 PTPRK ERCC4 MYBPHL GCNT2 COLQ ZMYND15 DXO FAT4 SPOCK2 NOS1 ABCA10 PCNT USPL1 NCAPD3 SLC12A9 MYO6 LRRIQ3 FARSB POLR1B BAZ2A DTNBP1 ATP13A1 ADA2 SPTB CFAP44 ALKBH8 DOCK4 CYP39A1 TMC8 CALD1 ZDBF2 PCNX3 SMYD1 TGM7 CPSF1 SSH2 TEX14 ZFHX3 TDRD9 ERMP1 VPS13A ANKRD30A CHI3L1 CCDC170 DYNC1H1 FOXRED1 TTBK2 KRT82 MCC ITGB4 DNASE1 LRTM3 SIPA1L2 LRRN2 CDCP1 PALS1 SCN9A GLDC NISCH NCOR2 TEX10 SHROOM3 SORCS1 MTUS2 ROS1 SORCS2 CAND2 LRRC31 SPATA31F1 STOX1 RIMS2 BDKRB1 HYKK BLTP3A METAP1D SBF2 NPAP1 NLRP5 SLC22A8 F5 TLL2 DHX37 KIF1C OLFML2B CPXM2 DDIAS VPS33B ACSM5 SLC34A2 ZNF676 AP3B1 MARF1 OPRM1 PITRM1 GARIN5B MUC17 RIN3 STXBP5 PLA2R1 EIF3A TRAPPC11 NLRC3 CEP290 SLC4A11 VWA3B MAP4 CAMSAP1 FRYL KALRN CKAP2 NRP1 DMRT3 LTBP2 MASTL PYGM NCF2 ARHGEF10L SSC5D CHRNB4 PDZD8 TNC PIK3C2B HSPA12B LPIN2 NEO1 GEMIN5 OR8D1 LRGUK KDM4E TEKTIP1 SLC12A1 ALS2 MYH6 MYBBP1A DSPP MYH14 SORCS3 FLG2 HLTF EML6 CEP192 PLXNC1 ITGAD DST SETX USP53 ZNF638 ACO1 ANKMY1 WNK2 PEG3 FRMPD1 TASOR2 INTS10 IL23R ARAP3 C14orf39 RAD51B LRRC56 HMGXB3 RXFP2 GPRIN3 LAMA5 NPC1 REC8 SORBS1 CFAP70 CPVL RUFY4 ANXA11 SLC4A3 MUC2 GCN1 UTP20 RTN4 CCSER1 PTPRU NAV2 ARHGEF12 NEK10 EXPH5 SORL1 LAMA2 DLC1 HIF1A ANK2 NRDE2 SLFN14 CR2 CEACAM18 MON2 CEP250 ALDH9A1 FSD2 SLC26A8 PTPRZ1 SACS IGF1R PARP10 ABCC12 KIF14 ADCY3 BCO2 TESK2 XKR9 WNK1 CEP350 SPPL2C RAB11FIP2 SLC41A3 SZT2 IMPG1 DUOX2 ELP4 HMCN1 TYW2 THAP3 IL4R CCDC81 PCLO MYBPC2 PEAK1 FRMPD2 SPINK5 COL11A1 ZDHHC5 LRIG1 POLL DYSF CPA6 STAB2 SCUBE1 PKN3 KNTC1 COL15A1 TOX2 TMEM232 YLPM1 DYNC2I1 AFG2A EVC PLOD3 MOGS UBQLN3 ABCC10 ATP1A4 TRPM2 AFAP1L2 IFI16 PADI2 MMS19 NRP2 ZNF577 ALPK2 SLC24A3 STARD9 TGFBI KCNK16 PDE6A TDRD1 XIRP1 SPAG17 CNOT12 ADAMTS18 CEP135 RICTOR ACTR5 LRBA PCDHA12 NLRP1 SLCO5A1 DOCK3 BOD1L1 ARHGEF19 DISC1 KRT13 PCNX2 NEIL3 UBE3C MFSD12 IQGAP1 KRT76 PLXDC1 ANKRD40 MYH13 IGFLR1 COL9A1 HAVCR2 RPL3L STRA6 SMPD1 C16orf96 ABCA8 KIF20B NUBPL MYO15A ITGA6 GPR142 BRIP1 CYP4F3 C7 MYH8 MTUS1 DNAH14 HSPA4L MYF6 RP1 CSF3R BDP1 TEX15 NPHP3 TRAP1 ADAM28 MYOF PAN3 NLRC4 ECD CCDC158 APAF1 PCK1 CDH23 NRXN1 SRGAP1 NEBL NFASC ZNF256 NELL1 ZNF425 ALG11 ZNF532 HAUS3 FANCM DNAAF1 COL16A1 ELAPOR2 NCKAP5 AKAP1 CENPE FOCAD ENKD1 GXYLT2 APOBEC3F DHX57 SLC25A41 NAGA PPEF2 PTPRH UPF2 NIN CCDC180 TENM2 F13A1 ETV4 ZNF142 MSS51 CSNK1G1 RELN RIPOR2 SLFN11 ZNFX1 ACBD5 MGA HELZ2 DHTKD1 PAPPA FER1L6 ODAD2 RFX7 RIC1 TJP1 GORASP1 NAT1 RAD54L CNTRL TTF2 ITGAM JMJD1C SFSWAP KRT9 CLEC2A HIP1 NOP53 MEF2A MYO10 NBEAL2 DENND1C USP40 DOCK6 SCYL2 PDCD11 PPP1R15B COL28A1 ABCC11 MYBL1 PCARE RABGGTA TPCN2 KIF26B PPM1M EPB41L4A WDR19 APOB JMJD8 ERBB3 FMN2 TULP1 MCPH1 ZWILCH LMNTD1 WDR1 ITGA1 NCOR1 LRRK1 NLRC5 PLEKHG5 COL22A1 UNC13B SDE2 RAD54L2 CEP152 ECI1 R3HCC1L DAAM2 DPEP3 GPATCH8 SPMAP2 RFX2 MROH2B URB1 PMPCB PRDM10 SORBS2 FCRL6 SOS2 COL12A1 ATG4B SON RPS6KC1 SAMD10 ITIH5 CFAP46 TRPV3 DEPDC5 ENKUR USP6 ZFYVE9 SCYL1 MDC1 C3orf52 RRBP1 LZTS1 GPR179 INMT SCAPER KRT84 DLGAP5 LAMA1 ROBO4 CAVIN2 ARG2 PTK2B DOP1A CSMD3 HECW1 MAP1B PCDHA1 CC2D1B LPP ADAMTS9 CELSR3 CCDC88C DNAH10 CPXM1 MICAL3 SPHKAP CD300LF TNS1 RBM44 PAPLN SH2D3A MAST2 SPEF2 MPDZ RET CACNA1H CDAN1 PCED1A NCOA2 MUC16 OR4X1 MACF1 CEP128 WASHC5 DGCR2 MAPKBP1 LYG2 CNGB3 TMPRSS6 SPPL2A ZNF491 ST7L ZNF778 BCAR3 VIT SDR42E1 ATXN7L1 DMBT1 NUP98 KDM5A ITGA11 C16orf78 THSD7B SI ADGRF3 TLR5 DROSHA ABL2 SLC7A13 SYNE3 ZFPM2 TMF1 MTMR7 NBAS SLC2A7 DNAH8 ZCCHC4 TCF3 MUC20 THADA NT5C1A DCLRE1A OSMR TNFRSF10D ACSBG1 MYOM1 TUBGCP5 TPR KRT4 PLTP TRIP11 PRAG1 SMARCAL1 OR6T1 RAB11FIP1 LILRA2 ECPAS RTL1 HEATR5A ZNF599 RBM20 MCTP2 LVRN TMEM132B XDH SCARF1 CTC1 ADGRD1 B4GALNT2 ZNF440 MCM3 CEP97 LAMA3 RASGRP3 GOLGB1 NCKAP5L OCA2 ADGRF1 DBT AK8 ITPRID1 TMC5 MYO1C MLH1 GAD2 TET1 RYR2 ZFYVE26 CKM DNAJC10 FCER2 KRT72 POLG FREM1 CNTNAP5 EIF4ENIF1 KATNIP ABI3BP PRKN TSTD2 MYH9 SLC47A2 GBP5 CNTNAP4 ANKK1 ZEB1 CUL7 KAT2B TXNDC5 DNAH5 ZNF318 INSR ATP2C2 OR11H6 OTOF DMXL1 BLTP1 NOS3 COL14A1 WDR17 FKTN PABPN1L CERK AGT MMP9 SCAF11 WDR11 COL6A6 VPS13C ITGA10 TMEM82 ZZEF1 TTN PLCB1 HERC6 DIAPH3 TCHH NAT10 SERPINB10 CYP24A1 AGBL1 WDR90 ATP10B FCRL5 PKHD1L1 NAALADL2 TRPV5 PTPRB CPLANE1 ZACN IPO5 CFAP65 ADCY10 POFUT3 KIAA1549 CCDC18 USP54 SLC26A9 VPS18 INVS HECTD4 TECTA TBC1D9B VWDE LGALS13 PLD2 INPP5F USP36 SPATA18 EPHA10 SYNJ2 PLXNA4 ACSBG2 OPLAH ADAMTSL3 STAG3 ERBB2 DNAH11 ARVCF HHIPL2 SGSM2 BBS9 SRRM2 MYO5C UBXN11 ZNF519 SBF1 VCAN TPD52 SLC3A1 CD44 OMA1 SEMA4F RAB17 FAT3 PLXND1 RMP64 C9orf43 EPX MAP3K19 DDHD2 SYDE2 TARBP1 POM121L2 DCDC1 VPS13D CCDC60 UBR4 RNF25 PCM1 PHLDB1 BTAF1 VPS41 CDHR2 GOLGA3 ATOSA POLQ ANKFY1 PXDNL SEC23IP ATAD3C CYP2C18 CYP1A1 ATP8B4 TEDC1 SHPRH MICAL2 DUS1L FAM186A CDC25C ACTR1B IPPK CEP162 MIDEAS MBD6 NAV1 THOP1 CLCN1 SPECC1L WASHC4 HIVEP3 BPTF CACNA2D4 DMXL2 CFAP74 MRPS10 TLN2 PPP6R2 SIRPG DNAI3 ZNF257 PLA2G4E CFAP43 MAD1L1 LAMC2 SLFN12 MFGE8 RFTN2 CEACAM20 CCN1 REV3L PREX1 CEP104 NUP210L DEUP1 ZNF816 TNN CENPF FRAS1 TRIM66 CDHR3 CCDC191 TOM1L2 CSAD MORN1 DSG4 CLCA2 ARMC9 ANKRD23 AP3D1 CD5 SERPINA1 BAIAP3 PLCE1 WDR27 SLCO3A1 WDR41 CFTR SVIL TULP2 MYO3B GRM2 RAP1GAP CSMD1 B4GALNT1 MPO UGT2A3 CACNA2D3 USP43 URB2 PUS7L CMYA5 CEP131 MEGF6 CCT7 RLN2 ZFP69B LAMB4 LIMCH1 APOL1 BRD7 MMP20 NUP153 LAMB3 CNOT1 TRIOBP KRT40 PLEKHG4 ZC3H3 INSRR ALPK3 ZBTB10 MYO5B VWF ZNF473 MRGPRX1 HFM1 UMODL1 OBSL1 CWH43 MKKS AKAP11 CHD1L MINDY4 NWD1 IGSF10 GOLGA4 SNX13 ZBED2 SOS1 MYH10 RYR1 ZFP28 ABCA13 SIGLEC6 GBP2 EIF5B ATG2B NRG1 ZNF337 NETO1 CFAP251 PHLPP1 VCL DNAH6 HHAT SPTBN5 CD163L1 PCDHB1 WDFY4 UNC13D KANK1 ODF2L ELP2 DHX35 PLEKHA6 NHSL1 INO80 HECTD1 CUBN CCDC39 C2CD3 NUP188 MYOM2 AASS NSUN7 EIF3B PEAR1 IFIT3 STARD13 RAVER2 SPDYE4 ANO5 MYCBP2 TLR10 KIAA1217 PLA2G4D BRCA1 MAP1A PLCB2 MKS1 PPP1R13B ESYT3 POLD1 EPHA6 RELT RPAP1 WIPF2 CTTNBP2 MRE11 MECOM CCDC148 RALGAPB SEC16A CLMN ASPM NOP2 FYB2 FN1 PGBD1 RIF1 IFT140 ABCA7 ASPH ZNF135 PKD2L1 KRTAP13-4 WDR25 ARFGEF2 ATG2A DRC11 DCBLD2 KIFC1 TELO2 SHANK2 E2F3 SUSD1 DOCK2 ASXL2 FBN1 SPATA20 IQSEC1 SVEP1 MYH11 NID1 TMPRSS9 GPRC6A TTC31 CCAR2 NOS2 STIL GEN1 COL4A3 MUC5B DNAH2 NELL2 PKD1L1 INTS1 USP34 LRP1B EP400 FREM2 PLIN4 ZNF266 GPR108 MOV10 INO80D MYH7B SMC5 LARS1 CHD3 NBEA SLC26A11 COL5A1 ANK3 MINAR1 DOCK10 KAZN TENM3 FNDC1 PRUNE2 TIAM2 SIPA1L1 GCAT RAP1GDS1 SYNE2 ARFGEF1 FCGBP RYR3 NLRP2 HERC1 PPFIBP2 HRNR FANCA MSH4 AKAP9 PDGFRB ADGRV1 ATP12A MYO9A NID2 A2ML1 ABCC2 MYO18B PRDM15 MME PRRC2C EPHB2 ZNF292 ADAMTS16 NSD1 TACC2 ARHGAP31 CR1 BCO1 KLC3 OBSCN PHKB CATSPERE ABCA12 ITGA2 CFAP57 DOCK1 CP HIVEP1 SMC2 IGSF5 TRAPPC9 DBH CLSTN1 NALCN ABCA3 PLEC EPB41L5 ABCC4 NFXL1 TEP1 EFCAB6 TSPAN32 IZUMO4 CENPT BSN EXTL1 GPT PITPNM1 CLTCL1 DSG3 SNCAIP MROH7 FER1L5 SLC7A14 AKAP13 FBN3 TEKT5 NPHP4 SPEG CUL9 PRR14L DCHS1 ATP8B1 HTT TEAD3 PYGO1 IGHMBP2 PPRC1 MYBPC3 ARHGAP32 C8B RPGRIP1L FAT2 UAP1 CCDC40 HEATR4 MAML1 USP24 DNHD1 CAPN1 NLRP8 CACNA1E NHSL3 SNAPC4 ZNF30 GLDN LRP4 SPATA31D1 PEX1 RELL1 LRR1 BAZ2B DNAH7 NLRP12 SNRNP200 PCNX4 CASZ1 HSPG2 GPRC5C SFI1 TMEM67 ANKZF1 FLT1 TCF25 ARHGAP27 SPEN DNAH9 ADNP2 RIC8A EPB41L2 THBS4 AKAP6 MMEL1 MIA3 PDZRN4 NOP14 TSC1 HADH ERICH3 SIDT2 NOM1 SPG11 FLNC RAD50 NRAP MED1 PLXNB2 PRRC2B MEFV RGS12 ANKRD35 SPTA1 TMCC3 TMEM59 PPP4R3B ZNF780B TPCN1 NRCAM ZNF442 LYST MCM8 CFAP92 GALNT5 SNUPN XKR5 DNAI4 C9 FMN1 AQR NAV3 MYPN ADAM19 ZNF189 MYO5A KIF4B ATF7IP PTPN13 BIRC6 ATXN7 PCYOX1L IQCN LTBP1 PARP4 FARP2 ADAMTS4 ENAM PTPN22 KIAA0319L WDFY3 LILRB4 LGR4 TBXAS1 CPZ ADGRA3 PPL TTLL2 CLIP4 ANKAR ARHGEF17 PER1 XIRP2 DNAJC13 ARMC5 TET2 ACADM CEP112 LRSAM1 SETD2 CMPK2 BRCA2 SERPINA9 CCDC7 COL6A1 PLD1 ERCC6 SPATA31H1 AGGF1 FER TIAM1 ABCC1 CSF1R ANKRD31 LAMA4 FLG CYLC2 POLR1A PTCH1 ATP13A5 PALM3 PDILT CBLC NCAPD2 CEP57 S1PR3 PI4KA ZNF76 RANBP17 MMS22L PARD3B UNC45B VWA2 ITPR1 SCTR CGNL1 PIK3R5 FAT1 KMT2E TTC6 TMCO4 AHNAK AMOTL1 ETV7 FNDC9 SFMBT2 TICRR APC TASOR SNX25 HERC5 PIEZO1 CABIN1 WDR81 TG MCF2L MMRN1 ABCA4 DRC1 VN1R2 C7orf57 KIF16B ZNF484 FRMD4B TDRD6 MYCBPAP APPL2 IFT172 MSLN CACNA1I SLIT2 DAP3 CCP110 CEBPZ TAS2R19 DIP2B SLC12A3 ZNF614 SPATC1 ATR RNF6 NLRP14 CYP2B6 ASXL1 SYCP2L KMT2C LTN1 LRP2 CDK5RAP2 CLEC16A LAMC3 NBN ABCA1 ZNF541 LONP1 C6orf89 CIROZ CEP120 LIFR SMYD4 C19orf12 DYNC2H1 MROH9 OSBPL1A AGRN UBA7 ZHX1 TRIM63 IFRD2 LRRC75B AIPL1 PCDHGA9 CAPN13 IGSF22 CECR2 CEP55 TULP4 HLCS NOL6 TENM4 USH2A PLB1 PCDHB11 EYS MYLK CC2D1A CEP68 EPG5 SCN10A ARHGAP28 MYH1 FOXK2 KMT2D WHRN GPHN XYLB SCUBE3 RP1L1 SYNE1 ACE
Column: MDS-33-1591-s008.xlsx-Table_S8_ParkWest_SGA_nonsynony-Table_S8_-_ParkWest_nonsynonymous_variants_SKAT_gene_test
Caption: Table S8. ParkWest_SGA_nonsynonymous_SKAT  Click here for additional data file

Genes (77): DPYD TEKT5 DNAH3 NEB LAMA1 WDR41 FBP2 FRAS1 ACACB CFTR TBC1D9B DNAH5 USH2A BCO2 CEP104 TRIM63 DNAH9 PEAR1 PDCD11 WASHC5 ERCC4 BCLAF1 IGSF10 DNAH7 SLC12A3 RELN ATP12A PITRM1 MCM2 SYNE2 PAPPA PPFIBP2 DNAH2 LOXHD1 PTPN13 SMC2 KDM5A KLC3 LYST WHRN DIAPH3 LAMA5 DNAH11 SNUPN FLNB MPDZ QRSL1 POLG MASP2 DNAH8 FAT1 ADAMTS14 FAT2 PKHD1L1 OPRM1 MARF1 PIK3C2G FN1 OBSCN SMYD1 ALKBH8 DOCK5 CSMD1 ADGRV1 SEMA3D MYO18B SNCAIP NAV2 NFAT5 KRT84 DNAH1 CSF1R NBAS SYNE1 ABCC12 LRGUK TRPM2
Column: MDS-33-1591-s010.xlsx-Table_S10_ParkWest_SGA_damaging-Table_S10_-_ParkWest_damaging_variants_SKAT_gene_test
Caption: Table S10. ParkWest_SGA_damaging_SKAT  Click here for additional data file

Genes (56): LAMA1 DNAH2 SLC12A3 WASHC5 BCLAF1 DNAH1 CSF1R PTPN13 SMC2 CFTR DNAH11 DNAH3 MYO18B QRSL1 OPRM1 PDCD11 DNAH7 DNAH9 ERCC4 SEMA3D KRT84 KDM5A FAT2 PITRM1 FRAS1 DPYD WDR41 ATP12A LAMA5 ADGRV1 ACACB KLC3 TBC1D9B WHRN SYNE1 DNAH8 CEP104 SNCAIP MCM2 RELN SMYD1 MASP2 IGSF10 NAV2 LOXHD1 OBSCN TRIM63 PIK3C2G DIAPH3 FN1 LRGUK FLNB FBP2 FAT1 DNAH5 LYST
Column: MDS-33-1591-s009.xlsx-Table_S9_ParkWest_SGA_damaging-Table_S9_-_ParkWest_damaging_variants_Burden_gene_test
Caption: Table S9. ParkWest_SGA_damaging_Burden  Click here for additional data file

Genes (1259): ACO1 NAXD STOM GLRX2 MUTYH BID NME6 ABCD2 MTARC2 OPA3 COQ5 PCCA NEIL2 COX17 PMAIP1 TIMM23 MRPL53 PDP1 OBSCN SDHD MIPEP MFN1 NDUFAF5 MRPS28 TIMM8A ATAD3B MGST1 HEMK1 RFK IMMP1L SSBP1 UQCC1 TOMM5 RTN4IP1 GTPBP10 FLAD1 NUDT6 IDH3G HCCS COMT PRDX6 P4HB PCK2 GATD3 MRPL38 SLC25A15 MRPL30 MRPL9 LPL MRM2 RPIA GRPEL1 NDUFA13 PDHA2 RXRG SLC25A27 PNPT1 MRPS18C ACAT1 RARS2 CS ACOT13 PTCD2 ACSL6 MRPS24 CBR3 PINK1 MTCP1 LIAS LONP1 SCCPDH METTL8 PPARA SUGCT CYC1 IDH3A ACSM5 PET100 SPR ATP5MK LARS2 PGAM4 SLC25A3 MRPS23 EARS2 TIMCC MTHFD2 SDHB APOA1 RDH13 FABP2 TIMM13 MRPL22 CKMT1B COX6C MTIF2 KARS1 NAXE CHCHD2 NIPSNAP1 MRPS11 TXN2 CPOX HAGHL CYCS CYB5A PXMP4 PGM1 MRPL58 SQOR SPATA20 DUS2 DHRS4 MRPS2 BCAT2 CRAT CHDH AFG1L LDHAL6A ACACA MTCH1 GPAM SLC25A4 DHTKD1 PTS COQ6 MRPS10 NDUFB11 ATP5MG MTG2 MCCC1 PCBD2 MRPL55 FAHD2A SUPV3L1 PAM16 ACADM FASTK SFXN1 GFER BCKDHA PMPCB MRPL21 GCK G6PC1 SLC25A42 ALDH3A2 HARS2 ETFA AGK DGUOK MTHFD1 PRELID3B DELE1 SLC25A18 MPV17 NDUFA8 ATPAF2 MMADHC HK1 SARDH PABPC5 CYP8B1 MSRB3 TRMT11 STARD7 PDHB FABP6 SLC25A26 FKBP10 ACADL TOMM40 PET117 ABAT GRPEL2 PGAM5 ALDOC RBFA BCL2L1 NDUFC2 MGARP TKT YARS2 NMNAT3 MICU2 PTGES2 ACSL1 MRPL57 UQCRB PISD BCL2 EPHX2 ADH1C COX14 SLC25A44 GLOD4 NDUFAB1 CLIC4 PMPCA GUF1 ATP5MJ RMDN3 SFXN5 PHB1 APTX ARG2 RPL34 DAP3 AMACR ELAC2 GALM NUCB2 SIRT3 GFM2 FIS1 MISO1 BOLA1 HINT3 FBP2 SLC25A38 CPS1 HIBADH UQCRQ NEIL1 MRPL46 SUOX MICOS13 SDHAF3 MRPS35 SPTLC2 MTX1 ACP6 SDHAF2 PRDX5 SHMT2 METAP1D FASTKD3 MT-ND5 CKMT2 CA5B PUSL1 MTRES1 NIPSNAP3A SND1 BLTP2 SLC16A11 DNAJA3 MRM3 GATC MLH1 HSD17B4 REXO2 LIG3 COA5 NDUFB6 GK RHOT2 ALDH7A1 AGPAT5 IDH1 ACSM3 ALAS2 MRPL49 NDUFB1 MT-ATP8 GADD45GIP1 SIRT4 SDHAF4 TFB2M SLC25A21 MRPS7 RDH11 MRPL52 COX6B1 TYMP NDUFV2 ACAA2 DLST OTC ISCA1 COX16 FABP3 GOLPH3 FABP4 MCUB ACSL4 AKR1B10 ATP5PD MRPS27 ROMO1 DMAC2L CYP4A11 GLS2 TSTD1 RRM2B BDH1 ADCK1 NIPSNAP3B ATP5MC1 STOML2 CYP11A1 HOGA1 MTERF1 ABCA13 COX7B SLC25A1 NME3 DECR1 FKBP8 METTL15 GATB ISCA2 PC TACO1 AFG3L2 LDHC UQCR10 TMBIM4 LIPT1 ME2 SLC27A4 PAICS MT-ND1 RAB32 C15orf40 C8orf82 SUCLG2 PPA2 MRPL14 ALDH3A1 PDHX CPT2 PDK4 AK3 IARS2 ATP23 ACSF2 HINT2 NUDT13 MTERF4 TOP3A ALDOB LYRM9 RCN2 CA5A RSAD1 PDSS2 TMEM70 NDUFA2 ALDH1B1 LDHD GDAP1 PFKL DHCR24 CRY1 TCIRG1 BAD COQ9 NIT2 NUDT2 ATIC PSTK ACYP2 NDUFA9 ABCB9 POLG SLC25A6 ACSS3 NDUFA6 MRPL27 NTHL1 COASY ACSF3 MRPS17 PCK1 MRS2 PARK7 PANK2 SLC25A33 ECHDC1 SLC25A46 CCDC127 RXRA SCO1 TIMMDC1 UQCR11 SLC27A5 MTIF3 CHCHD3 ATAD3A RIDA COQ8B DHRSX ADH1A MTARC1 FUNDC1 SETD9 NDUFAF6 PRODH2 ABHD11 MTHFD1L SLC25A31 PKLR HK3 ATP5F1C MDH2 AURKAIP1 MT-ND4 ECHDC2 NADK2 C1QBP PDK3 ENDOG ABCD1 NDUFS1 MRPL43 ARL2 DHX30 NGRN ABCB8 DEPP1 MRPL33 MRPL36 SLC25A10 RPL10A HSDL1 NDUFS7 TOMM40L UCP2 RMND1 OXNAD1 NDUFB5 MT-ATP6 ATAD1 ETHE1 STOML1 TIMM17B SLC25A48 CYP11B2 FHIT GTPBP3 DBI APOC3 SPATA19 MRPL10 SLC27A6 NIT1 MTCH2 EFHD1 SDSL HIGD2A TMEM11 TSPO AK2 DNAJC28 RDH14 ALDH3B1 ALKBH3 GK2 AIFM2 NDUFA11 NDUFA5 RHOT1 MPV17L2 CLPP PLGRKT MRPL24 MRPS25 GAPDH TUBB3 ATP5PF SUCLA2 OPA1 MTRFR MCRIP2 MFN2 TRIAP1 PARL LETM2 PSMA6 ARF5 SLC25A5 MDH1 ABCA9 KMO ADCK2 TIMM22 MRPS31 ALDH9A1 LYRM7 MIEF2 OGDH OAT CAT SFXN4 MGME1 NDUFB8 LYPLAL1 ACOT12 FAHD1 CROT MRPL37 NBR1 HADHB TOMM6 BCL2L13 LYRM4 ACAD11 DMPK COX20 DTYMK GLUD1 CD36 MRPL23 NDUFB10 OXA1L MTERF3 DNAJC4 MPC1L TCHP PRSS35 MICU1 FADS2 NDUFAF1 DNAJC30 COX7A2L PPIF ABCB6 ATXN2 PREPL MRPL44 MRPL50 IBA57 CEP89 STAR ALDH1A3 CCT7 MTO1 LAMC1 HMGCS2 ATP5MF-PTCD1 CPT1A LETM1 C15orf61 COA8 PIF1 RPL35A DDAH1 TTC19 ADH1B TIMM44 BPHL PDPK1 AASS AHCYL1 DCAKD CRLS1 HK2 VDAC3 AGR2 G6PC2 PTPMT1 FARS2 CMC1 SIRT5 BPGM PRDX2 MRPS9 FH NDUFS5 SPG7 RPS14 ME1 SMDT1 MRPS6 CYP24A1 ANGPTL4 COQ10B COX6A1 COX10 MRPL11 GLS PRDX4 NR1H3 GPD2 RECQL4 METTL5 NIF3L1 TMEM177 ALDH1L1 THG1L LIPT2 DNAJC19 DUSP26 YME1L1 SLC25A14 GHITM MIEF1 DDX28 TUFM TRMT61B UQCRFS1 KYAT3 CMC2 QDPR MRPL41 MOCS1 MRPS21 GPT2 APOO NDUFV1 ACAD10 MRPS12 COQ10A ATP5IF1 ACSM1 PGK1 FOXRED1 NUBPL MRPL35 CYP4A22 DNAJC15 PPARD MSRA NDUFA7 SAMM50 NSUN3 NT5DC2 GLYAT MTERF2 ADHFE1 OXR1 BNIP3L MECR RPS15A TDRKH MRPL39 PLIN1 ACOT9 MMP1 SLC25A17 OCIAD2 ACADSB TIMM50 PCCB TRAP1 ADH4 CYP27B1 ANGEL2 PHYH NT5DC3 LAP3 HAGH NDUFS2 TSFM TXNRD1 FASTKD1 FBXL4 SLC37A4 VDAC1 SLC25A20 GATM SLC25A24 ACSL3 SLC22A4 UQCRH UCP1 SLIRP MPV17L SPRYD4 TXNRD2 PNKP MRPS34 MPST TMEM186 HSDL2 LONP2 MRPS33 OCIAD1 TOMM70 MRPL4 MFF OXSM HIBCH APOA5 HIGD1A CHCHD6 SDHA UQCRC2 COA6 KRT5 MARS2 PTRH1 ACAD8 GLDC PPWD1 SLC25A29 CMPK2 SLC25A34 MIMS1 MRPL1 AQP7 PEX11B GSTK1 RNASEH1 MRPS26 NCEH1 IDI1 TMEM14C BAX NEU4 MRPS14 PGAM1 MRPL34 ACADVL SLC25A45 ADIPOQ TMEM205 FDPS FTMT D2HGDH ALDH4A1 SERHL2 PDK1 MLYCD DMGDH AARS2 ATP5F1E TRUB2 MRPS5 GTPBP6 NFU1 MTFP1 CISD2 MAOA EXOG CPT1C LDHB SLC25A41 CHCHD5 NDUFC1 MICOS10 BOLA3 MGST3 MTHFD2L CYP7A1 COA3 VDAC2 LRPPRC MMACHC SCD TIMM21 PDPR MT-CYB MYG1 MRPS18A PTCD1 ABCF2 NOA1 C2orf69 L2HGDH SLC25A19 SLC25A43 ACOT7 CISD3 NDUFA12 NT5C OGDHL NDUFAF2 DCXR NCOA4 ECI1 OSGEPL1 TRIT1 MRPS22 OMA1 CKMT1A SLC25A30 HTRA2 RAB11FIP5 RAB5IF STX17 HSCB CLYBL MT-CO1 DHRS1 MCAT NDUFAF7 ABCB7 ACO2 ACAT2 LYRM1 SLC25A36 MTFR1L COA4 TMEM126A DNM1L GPX1 FTH1 GPX4 RXRB ATP5MC3 AKR1A1 FBP1 HSPD1 MRPL12 HMGCL GNG5 ACADS TRMT10C MCUR1 MTHFS MTFR1 NAGS FABP7 MRPL42 SLC30A9 POLRMT COX11 MTRF1L ATP5ME SLC25A37 MRPL45 COQ2 MCEE ETFRF1 CYP27A1 EEFSEC AKR1B1 PGK2 ENO3 NDUFS3 ECSIT ETFB SLC25A47 SYNJ2BP TST MRPL47 MALSU1 IMMP2L COX8C ECH1 MRPL48 MRPL13 MT-ND4L FAM162A DNLZ CYB5R2 GLO1 DARS2 SLC25A11 PITRM1 GSR DNAJC11 HSPA9 CCDC90B CPT1B YBEY GCDH ADH5 MTRF1 SDR39U1 COA1 NUDT19 SLC25A22 OXCT1 SLC25A28 MTX2 MMUT DLD AIFM1 ASAH2 FDX2 ATP5PB OXLD1 TIMM10 ILK ATP5MF NSUN4 PI4KA SARS2 SDHC PDSS1 FABP5 FECH TOMM20 PGAM2 DIABLO MRPL32 MT-ND2 ENO1 NFS1 ARMS2 SLC16A1 KIF1B NRDC GFM1 ACOT2 CHPT1 APOOL TEFM HADHA PAK5 NME4 PNPLA8 MTG1 PPOX HSD17B10 ALKBH7 WARS2 PRKN SORBS1 POLG2 POLDIP2 PUS1 MRM1 MRPS16 PLTP MACROD1 PFKM NUDT8 ACSM2A COXFA4L3 UQCRC1 GUK1 LYPLA1 SLC25A12 CCDC51 PTPN4 GLRX5 VWA8 CHCHD4 COX5B PRORP TAMM41 PICK1 MT-CO3 SURF1 DNA2 MAVS HSD17B8 FUNDC2 COX4I1 GSTO1 MCCC2 AK4 AKAP1 KGD4 GRSF1 LDHA CBR4 NUDT5 MRPL3 COX18 DMAC2 UQCC4 ARMC10 IFI27 SFXN2 COX4I2 NNT AGXT IDH3B UQCC2 HADH TXNDC12 MRPL40 CRYZ COX19 XPNPEP3 NDUFA3 FASN BCKDHB GPI NT5M NDUFA10 UBC NDUFAF8 CHCHD10 SLC25A23 RARS1 MRPL19 COQ8A ACSS1 GSTZ1 C5orf63 GCSH FDX1 PDK2 ALAS1 SELENOO SFXN3 ATP5MC2 IVD ISCU TSTD3P DGLUCY ECHS1 VARS2 ECHDC3 TK2 ISOC2 LYRM2 MT-CO2 ACYP1 COX15 RMDN1 RCC1L MARCHF5 RPUSD3 AUH TYSND1 TIMM10B PDHA1 ACAA1 MRPL18 FDXR SERAC1 MIX23 GLYCTK ATP5F1A RPUSD4 HINT1 SLC25A25 MTPAP QRSL1 COQ4 TIMM8B SDHAF1 ACSL5 FXN ACOX2 NIPSNAP2 TDP1 TMEM65 PRDX3 PGS1 ABHD10 GCAT MMAB PRELID1 RAB24 MUL1 TARS1 PTRH2 HSPB7 ATPAF1 HAO2 PPARG BCS1L NUDT9 UNG ADH6 HDHD5 NARS2 LETMD1 PTCD3 PDF METTL17 TIMM9 RAB35 NDUFS4 MRPS30 CLPX TMEM143 APOA2 ATP5PO SLC25A35 MSRB2 COX7A1 FASTKD4 BCL2L2 MRPL51 SLC25A13 HSPE1 SLC25A39 MPC2 COA7 LACTB2 ALDH18A1 THEM4 AIFM3 ACSS2 PFKP MRPL54 MPC1 TOP1MT NLN HMBS LDHAL6B ETFDH MRPS15 MRPL17 MRPL15 COX7A2 PLPBP AKR7A2 ATP5F1B TMLHE DUT PGM2 PACSIN2 CMC4 OGG1 PRELID2 COQ3 MIMS2 TOMM22 PTGR3 SLC25A32 TRNT1 MTFMT PYURF HTATIP2 SHMT1 PRELID3A FASTKD5 ALDOA AMT SLC25A40 TOMM34 ACACB ATP10D IDE NDUFAF3 TIMM29 NDUFB2 PYCR1 BNIP3 CARS2 SLC16A7 AADAT PARS2 PYCR2 NLRX1 NDUFAF4 MRPS18B CLPB TFB1M FAM185A ALDH5A1 GOT2 WDR81 COMTD1 IDH2 AGXT2 AGMAT SOD2 RPS18 FEN1 COXFA4 FABP1 CASP8 SLC30A6 SLC25A53 TARS2 TPI1 NDUFV3 BLOC1S1 MRPL20 COX5A PNPO LACTB HEBP1 SCP2 ADCK5 ENO2 TMEM126B ALDH2 CISD1 PDP2 OLR1 MT-ND3 BAK1 APEX2 GRHPR ACAD9 ACLY EMC2 C6orf136 COX8A EHHADH TRMU MAOB ACCS CHCHD7 ABCD3 DHODH MRPL2 MRPL28 DLAT SEPTIN4 HDHD3 ALDH6A1 SCO2 AKAP10 FASTKD2 COX7C MCU PDE12 SLC27A1 SLC25A16 IMMT OSBPL1A COX6B2 CYB5R3 PXMP2 SECISBP2 QTRT1 CHCHD1 BCKDK SOD1 NDUFS6 NDUFB3 SUCLG1 ECI2 ABCB10 ME3 SLC25A51 PPM1K NDUFB7 PPTC7 ADH7 COQ7 UCP3 ATP5F1D MT-ND6 TFAM ALKBH1 MRRF MRPL16 TRMT2B NDUFA1 ACOX1 SLC27A2 TOMM7 SCD5 TIMM17A THNSL1 PRODH NDUFB9 CYB5B NDUFB4 PRXL2A NDUFS8 CDC25C COX6A2 ALDH3B2 PHB2 ERAL1 ACOX3 PKM FPGS TRMT1 ALDH1L2 DBT TCAIM DHRS7B SNAP29
Column: MDS-33-1591-s001.xlsx-Sheet1-Gene
Caption: with a known involvement in mitochondrial pathways, but not established mitochondrial localization (Supplemental Table **S1**)  Table S1. Pathway_database  Click here for additional data file

Paper: PMC6282592 (part 1 of 2)
